Paper: PMC8902060
Gene lists read by software from the paper's tables and supplementary files (Rummagene). Names were converted to human gene symbols, whatever the organism studied; row order is not kept.

Column: main.nxml--Isolate
Genes (7): SCN2A CACNB4 SP3 SP1 SLC1A3 SP2 CACNA1A
